Paper: PMC6658482
Gene lists read by software from the paper's tables and supplementary files (Rummagene). Names were converted to human gene symbols, whatever the organism studied; row order is not kept.

Column: 41531_2019_Article_86.nxml--Cytokines
Caption: with the fold change in geriatric depression scale over the 2-year time period (Table **3**)  Correlations between baseline cytokines and Parkinson’s disease symptomologyIL5IL8GCSFMCP1IL10IFNγIL15
Genes (9): CCL5, CSF3, CXCL8, IL10, IL15, IL5, IL6, IL7, VEGFA

Column: 41531_2019_Article_86.nxml--Cytokines_1
Caption: with the fold change in geriatric depression scale over the 2-year time period (Table **3**)  Correlations between baseline cytokines and Parkinson’s disease symptomologyIL5IL8GCSFMCP1IL10IFNγIL15
Genes (6): CCL2, CSF3, CXCL8, IL10, IL15, IL5
